Paper: PMC5751424
Source: Rummagene, which extracts columns of genes from supplementary tables. Genes are given as human symbols even where the study used another organism, and not in the table's order.

Column: 12859_2017_Article_2005.nxml--Name
Caption: datasets. This was even more evident in the data presented in Tables 3 and **7**  Statistical test between MFMD vs GIBBS and MFMD vs MEME approachesGATA2GATA3IRF1NFE2L2TFAP2ASRFTBP
Genes (5): GATA2 GATA3 IRF1 NFE2L2 TFAP2A

Column: 12859_2017_Article_2005.nxml--Dataset
Caption: datasets. This was even more evident in the data presented in Tables 3 and **7**  Statistical test between MFMD vs GIBBS and MFMD vs MEME approachesGATA2GATA3IRF1NFE2L2TFAP2ASRFTBP
Genes (6): CREB1 CRP HNF1A MYOD1 SRF TBP

Column: 12859_2017_Article_2005.nxml--Group_Dataset
Caption: datasets. This was even more evident in the data presented in Tables 3 and **7**  Statistical test between MFMD vs GIBBS and MFMD vs MEME approachesGATA2GATA3IRF1NFE2L2TFAP2ASRFTBP
Genes (7): GATA2 GATA3 IRF1 NFE2L2 SRF TBP TFAP2A
